Paper: PMC6377725
Source: Rummagene, which extracts columns of genes from supplementary tables. Genes are given as human symbols even where the study used another organism, and not in the table's order.

Column: 12885_2019_Article_5327.nxml--Unnamed_0
Caption: Analyses according to Spearman-Rho (Table **2**)  Correlations between the LGR5 transcripts mRNA levels and the mRNA levels of different biomarkersEMTmarkersTWIST1p-valuenSNAI1ZEB2MMP7TCF7VimentinTGFβStem cell markersNANOGOct3/4Proteins involved in the metastatic processP4HA1CTGFIGF2OPNWnt signaling modulating genesRNF43RSPO1
Genes (13): CCN2, IGF2, MMP7, NANOG, P4HA1, POU5F1, RNF43, RSPO1, SNAI1, SPP1, TCF7, TWIST1, ZEB2
